Gene lists read by software from the paper's tables and supplementary files (Rummagene). Names were converted to human gene symbols, whatever the organism studied; row order is not kept.

Genes (233): AAR2, ABCF1, ACLY, ACTA1, ACTB, AGPAT1, AHCY, AKR7A2, ALB, ALDOA, ALYREF, ARGLU1, ATG16L2, ATP1A1, ATP5F1A, ATP5F1C, ATXN2L, BAG5, BCLAF1, BRSK1, BUB3, C1QBP, CAND1, CAT, CBLN4, CC2D2B, CHTOP, CLTC, CNTNAP4, CPLANE1, CPOX, CSE1L, DCD, DDB1, DDX1, DDX3X, DECR2, DHCR7, DHRS4, DHX15, DHX30, DHX9, DNAJB4, DPM1, DSC1, DSG1, DSP, EEF1A1, EEF1G, EEF2, EFTUD2, EIF3B, EIF4A1, EIF4E2, EIF4ENIF1, EIF5B, ELL3, ENO1, EPRS1, EWSR1, FBL, FECH, FHL1, FUS, GAPDH, GIGYF2, GTF2I, GTF3C2, GTF3C3, H1-2, H2AC20, H2BC21, H4C1, HACD3, HECTD3, HELZ, HNRNPA1, HNRNPA2B1, HNRNPCL1, HNRNPD, HNRNPH1, HNRNPU, HNRNPUL1, HRNR, HSD17B12, HSF1, HSP90AA1, HSP90AB1, HSP90B1, HSPA1A, HSPA4, HSPA4L, HSPA5, HSPA8, HSPA9, HSPBP1, HSPH1, IGLL5, ILF2, ILF3, IMMT, IPO5, IRS4, JUP, KCNAB2, KPNB1, LARP1, LDHA, LDHAL6B, LDHB, LRPPRC, LRRC59, LTF, LYZ, MAP7D3, MATR3, MCM3, MOGS, MRPL4, MRPS27, MRPS34, MSTO1, MTHFD1, NDUFS2, NIPSNAP2, NIT2, NME4, NPM1, NUCLEOLIN, OLA1, OTUB1, PAK5, PARP1, PCBP1, PCNA, PDCL, PDGFRB, PDZRN3, PECR, PGAM5, PIGR, PKM, PKP1, POM121C, PPP2CB, PRPF40A, PRPF8, PRPS2, PRRC2B, PSMD1, PSMD2, PTMA, QPCTL, RACK1, RAN, RANBP2, RBAK, RBM25, RBMX, RCN2, RNF17, RPL10A, RPL12, RPL13, RPL18, RPL3, RPL4, RPL6, RPL7, RPL7A, RPL8, RPLP0, RPS16, RPS18, RPS2, RPS3, RPS3A, RPS4X, RPS6, RPS8, RPSA, S100A8, S100A9, SCO1, SEMA4F, SERBP1, SERPINB3, SETX, SF3B3, SFPQ, SFXN1, SLC25A1, SLC25A10, SLC25A11, SLC25A3, SLC25A5, SLC25A6, SNRNP200, SRSF1, SRSF2, SRSF6, SRSF7, STUB1, TARS1, TECR, THRAP3, TIMM29, TIMM50, TMSB4X, TOMM40, TOP1, TOP2A, TRA2A, TRA2B, TRAP1, TRMT10C, TSLIG3B, TUBA1B, TUBB, TUFM, U2AF1, UBA52, UQCRC2, VCP, VDAC2, XRCC5, XRN2, YBX1, YWHAQ, YWHAZ, ZC3H11A, ZFYVE9, ZNF598
Column: mmc2.xlsx-Data_S1A-Unnamed_2
Caption: Data S1. (A) HSF1 bonds to protein, related to Figure 1. (B) HSF1 bonds to peptide, related to Figure 1

Paper: PMC9626688
